Paper: PMC5396125
Gene lists read by software from the paper's tables and supplementary files (Rummagene). Names were converted to human gene symbols, whatever the organism studied; row order is not kept.

Column: srep46454.nxml--Gene
Caption: association with four genes across the discovery cohort (BIRC2, NFKB1, NOD2, and SUGT1 see **Table 2**)  Joint variant test (SKAT-O) result for the 41 genes within the NOD signaling pathway in which variations was found across the entire discovery cohortBIRC2NFKB1NOD2SUGT1MAPK11CARD6BIRC3TAB2IKBKBERBB2IPCASP8MAPK12TAB3CHUKTNFAIP3NOD1TRIP6TAB1MAPK13RIPK2CARD9
Genes (21): MAPK12, SUGT1, TAB2, RIPK2, TAB1, TRIP6, NFKB1, BIRC2, BIRC3, CARD9, ERBIN, IKBKB, TAB3, CASP8, CARD6, TNFAIP3, NOD2, NOD1, MAPK11, CHUK, MAPK13
